Paper: PMC5645450
Source: Rummagene, which extracts columns of genes from supplementary tables. Genes are given as human symbols even where the study used another organism, and not in the table's order.

Column: 401_2017_1737_MOESM4_ESM.xlsx-Suppl_3_DEG_FDR0_2-Unnamed_6
Caption: Suppl.4_DEG_APPPSEN1;Tyrobp (XLSX 97 kb)
Genes (353): MMP2 MC4R CCL25 IL17RA ADAMTS4 RPS26 CMBL GABRQ TWIST1 KIRREL2 SNX33 IGFBP3 CPNE6 CLEC4M CASQ2 TSPAN11 GALNT15 NECTIN3 DFFB ACOT9 IDE PPP1R14A NXN INO80E PLEK RNPEPL1 ARRDC2 RSPO1 TEKT4 CLDN5 GNG11 GAS1 KAZALD1 AKR7A2 ACYP2 ITGB2 EPYC VCPKMT DHRS3 SMIM1 POLE RNF217 HCAR1 PDK4 GMFG SRP54 ANKRD27 SLC35F6 KITLG SNAPC5 HIPK4 UBE2T KCNS1 GIMAP1 GABRA2 COL8A1 MAPK3 HCN3 PSMD3 LSP1 CCNYL1 NECAB1 WSCD1 CRTAC1 PTGDS ZFHX4 KCNJ13 CLDN10 DISP1 SLC25A20 RANBP3L SLFN5 IGFBP2 CD82 OGN DGAT2 CD86 FBLN5 GRK4 CFH LEPR ATF5 HS3ST2 PDGFB DAB2 CLIC3 SMAD6 HAUS5 FAM43A KISS1R PTCHD4 KCNJ14 LMO2 FMO2 RTP1 BCAS1 NTSR1 RGS4 HSPBAP1 DDR2 SLC8B1 TOM1 GASK1B MCAM CORT CAMK2N1 TAP2 MYCN GPATCH1 PDLIM1 FMO5 ACAT2 ATP4A RIN2 SLC6A20 CDH13 IL3RA CCR2 TACR1 BIN2 DDIT4L NDN CLN6 BTBD17 TRHR NID2 CRABP2 BRI3 MFSD2A OPALIN BOLA3 EFNB1 VEGFA NMI FXYD6 CHST9 SPTSSA MYO5B PRKCSH SEMA7A LNX2 COL8A2 SH3YL1 BRF1 NT5C CORO1C PTGFRN NEUROD2 RASGRP3 HAP1 SGK1 CCDC190 FAM180A SLC22A6 MIS18BP1 CD7 ZFP14 SMPDL3B ATP6V1C2 VTN GDAP1L1 ACHE BDH2 PDE7B FAAP100 FIBP SOX2 FBXO2 BMP3 ZNF585A FZD9 LY6H FRK PHACTR2 STC2 CDH1 CARTPT ZNF217 COL1A1 GRM1 LMCD1 RPS6KA3 CGNL1 MRPS34 TMEM98 PDE1A WDR46 ADCK5 SYT6 EGLN3 SYNGR2 BFSP2 IAH1 SLC6A13 KLHL21 CPED1 CTU2 BCHE BLVRB ITPKC AIF1L KDR PSMB8 VGLL4 PRSS35 DOC2B NOP14 CFTR BMF TSC22D3 MPZL3 ARPC5 MTHFD2 CBLN1 SOX21 CRH FZD6 GNB2 ETNPPL RASL10A CCER2 AKT2 ICAM2 SLC13A4 TLL2 AJUBA ANO2 ZNF667 SLCO1C1 PDCD5 AMIGO2 PDRG1 GBP6 HPCAL4 MAP3K14 LARS2 WNT6 SPHK1 NAGK ECH1 IFRD2 ACP7 KRT77 ZNF777 CDYL STARD6 MRPS12 SULF1 RHBDL3 PLIN4 FAP ETS2 ARHGEF28 HMOX1 NUDT19 GRAMD1A OR10AD1 SH3BGRL3 PLCD3 ZNF780B KCNV1 SLC44A5 KCTD15 ZNF189 XKR7 PKP2 FZD10 MS4A7 SEC14L3 COLEC12 LFNG TENM3 SIRT4 WNK4 PGM5 OLFML1 FGFBP1 COCH NUDT3 MYH15 LSM4 ADCYAP1R1 CBLN2 PTGFR COX17 PFKL SERPINB9 RBMS1 HLA-A PHLDB2 CALN1 STXBP2 PER2 EMP2 PRSS22 MFAP4 TNFSF10 KCNAB1 NEU2 CHAC1 TRIM3 MXRA8 DMKN IRGM CLEC4A SPTSSB RPS6KA1 NBEAL1 GPR45 DIO2 VSIG10L TFPI PDPN DGKG CEBPA AMY2A SOX4 ZNF420 ASIC4 PLD5 CDK2AP1 ARSJ ITGB4 C1orf115 SCARF2 RSPH3 PROSER2 CDKL3 TRMT10A MYH4 SIRT2 SYT10 TYROBP SLC6A7 SAMD4A AKIP1 CDHR1 NREP ETS1 JOSD2 CCDC61 PCDHB12 TMEM196 OSR1 SLITRK2 FLYWCH2 SNRPD1 IGF2 SBSN ALKBH6 C1QL3 PENK MATN2

Column: 401_2017_1737_MOESM3_ESM.xlsx-Sheet1-Unnamed_5
Caption: Suppl.3_DEG_Tyrobp.vs.WT (XLSX 51 kb)
Genes (31): KCNH8 GPATCH1 NUDT19 HIPK4 GARRE1 TYROBP CNTNAP2 IRF2BPL MRPS12 MAD2L1 LTBP4 ZFP14 BLVRB ANKRD27 FBXO17 CEP89 ARAP3 GRAMD1A SIRT2 SEMA6C SBSN KLHDC8A ZNF383 GMFG KCNQ3 CNKSR2 ZNF420 ZNF780B PLSCR4 PDCD5 KIRREL2
